Paper: PMC9886788
Gene lists read by software from the paper's tables and supplementary files (Rummagene). Names were converted to human gene symbols, whatever the organism studied; row order is not kept.

Column: 43141_2023_468_MOESM1_ESM.docx-0-Symbol
Caption: gene database (https://www.ncbi.nlm.nih.gov/gene) was queried to identify genes involved in cisplatin resistance among HNC [**1**]  Additional file 1: S1. List of genes involved in cisplatin resistance in HNC. S2. KEGG pathways. S3. Protein-pathway interactions. S4. Cellular components. S5. Molecular functions. S6. Biological components. S7. Top ten hub genes via 12 different topological analysis methods. S8. Cytohubba calculation using 12 different topological analysis methods. S9. P value for expression and survival analysis of hub genes. S10. Protein expression of hub genes for different tissues of the head and neck. Figure S1. Immunohistochemistry of significant hub genes
Genes (121): TYMS, TERT, BMP4, TP63, TP53BP1, MTOR, MGMT, CSNK2A1, RAD51, STAT1, ERCC1, S100A4, E2F1, HMGB1, SOX2, PTEN, CCND1, XRCC5, YWHAZ, TNFRSF10A, POSTN, CDKN1A, NFE2L2, EZH2, TP73, MLH1, SIRT3, BSG, MUC1, ERCC2, PAK1, AR, ALDH1A1, CD44, BIRC5, GSTT1, HGF, PRKDC, IGFBP3, SLC16A1, IFNG, VEGFA, TLR4, RAD51C, RB1, DUSP1, PTGS2, TP53, BRCA1, CXCR2, NOTCH1, KDM4C, XIAP, SPP1, NOX4, CASP8, ADAM17, MCL1, ABCC2, OGG1, BMI1, SIRT2, CTNNB1, ABCC1, MTA1, MDM2, GSTP1, ALDH1A2, IGF1R, STAT3, AXL, HIF1A, MKI67, GDF15, FAS, SERPINE1, XRCC1, STK11, H2AX, BAX, CDKN2A, UGT1A1, ERCC5, ABCC10, HDGF, FASLG, RUNX3, MAPK1, PDCD1, PDK2, ERCC4, HSPA5, JAK2, USP9X, TNF, CD274, IL6, MET, NOS2, GSTM1, TNFSF10, ZFP36, BIRC2, BCL2, HSPD1, EPAS1, EGFR, XRCC3, RARB, GPX3, CDH1, PIK3CA, SOD2, APEX1, LGALS1, ERBB2, EIF4E, TGFB1, TOP2A, TIMP3, CYP1B1

Column: 43141_2023_Article_468.nxml--Genes
Caption: hub genes obtained by the 12 different topological analysis methods as depicted in Table **5**  Common hub genes between the top ten hub genes obtained by 12 different topological analysis methodsVEGFA, CTNNB1EGFR, HIF1A, TP53STAT3TNFPTENCCND1IL6ERBB2CDH1ERCC4, ERCC5, AXLMTORCD44, CDKN2A, UGT1A1HDGF, CXCR2, SLC16A1, PAK1, ABCC2, GDF15, KDM4CBMP4, IGFBP3, JAK2, IGF1R, MET, MUC1, HGFTERT, PIK3CA, EZH2, AR
Genes (8): STAT3, PTEN, IL6, MTOR, ERBB2, TNF, CDH1, CCND1
